Paper: PMC12832325
Gene lists read by software from the paper's tables and supplementary files (Rummagene). Names were converted to human gene symbols, whatever the organism studied; row order is not kept.

Column: fimmu-16-1700604.nxml-Table_2-MEMRGs
Genes (38): EIF4E, SLC25A3, CD200, PTEN, UCP2, HTT, ETFB, RPS6KB1, SLC25A20, TNNT1, SDHB, LDHA, ETFA, SOD1, NFATC4, CR1, AK2, OMA1, KLK4, CS, PDP1, DLAT, CYCS, C1QBP, LIAS, EIF4EBP1, PPARGC1A, OGDH, FBXL4, COQ9, COX5A, ACAD9, PRKCZ, POLG, TIGAR, TANGO2, KNG1, GFM2

Column: fimmu-16-1700604.nxml-Table_2-Unnamed_1
Genes (38): SRC, HIBCH, ESRRA, AUH, LIX1, MTIF3, AK3, OPA3, FH, SERAC1, TLR2, DNAJC19, TP53, NFU1, GFM1, TCF19, TMEM70, LIPT1, CENPO, MTIF2, TSFM, UCP1, AKAP19, CNR1, IBA57, SCO2, SUCLA2, LIPT2, AGK, AIFM1, NDUFV1, SIRT3, TPK1, MFF, UCP3, NDUFS4, TAFAZZIN, TUFM

Column: fimmu-16-1700604.nxml-Table_2-Unnamed_2
Genes (38): PPARGC1B, NR1H4, MITD1, NDUFS1, VDAC1, IRS1, KCNK9, GCDH, CRAT, SUMF1, NGLY1, ACADVL, BTD, KRIT1, PLK3, SLC27A1, BDNF, OCRL, ATP7B, RARS2, SCN9A, UCHL1, ECHS1, SZT2, PAH, CHCHD10, PKHD1, GSK3B, SOD2, ATP5F1B, DHTKD1, MFN2, NDUFS2, ASS1, TPI1, MIMS2, MIPEP, GPBAR1

Column: fimmu-16-1700604.nxml-Table_2-Unnamed_3
Genes (38): VCL, ADK, HUWE1, HSPD1, INS, CASP7, IL1B, EIF2AK3, HK2, PGK1, HSPA9, APOE, SDHA, COX4I1, ADORA2B, YWHAE, STIM1, PKD2, NOTCH3, PSEN1, DLD, RYR1, ACOX1, CAT, NEU1, ADORA2A, HTR2A, MT-ND4, ATP2A2, FOXO1, KCNJ5, ESR1, GLS, FXN, PRDX6, SLC25A4, HPRT1, CBS

Column: fimmu-16-1700604.nxml-Table_2-Unnamed_4
Genes (38): IGF2BP2, NME4, PDK4, DMRT1, PODXL, YWHAZ, NDUFAF1, EIF2S1, SOAT2, EPO, XBP1, UQCRC1, BAD, ESRRG, BSG, ID2, ATG7, BICD2, PNPLA6, CPT1C, LRPPRC, DBT, HTR2B, CLOCK, RYR2, PROK2, SHMT1, SIRT5, CKB, NDUFS3, FUS, IDH3A, PTPA, TFAM, UQCRC2, GDAP1, HTR3A, SLC25A5

Column: fimmu-16-1700604.nxml-Table_2-Unnamed_5
Genes (38): MAVS, SIRT4, FAHD1, SURF1, CASP9, COX7A2L, MT-ND1, RYR3, MRS2, ACAD10, ATP5MC1, APAF1, BID, OLA1, NDUFA5, MT-ATP6, FLVCR2, OCIAD1, MT-CO1, SMPD2, CCS, ATP5PF, IMMT, BAX, NDUFAF3, GLRX5, SLC25A27, BCL2, CASP1, ALS2, BCL2L1, BOLA3, NDUFS5, TIMMDC1, INF2, CASP3, ALYREF, SSBP1

Column: fimmu-16-1700604.nxml-Table_2-Unnamed_6
Genes (38): NOS1, GRIN2C, TOMM40, GRIA2, DERL1, TNFRSF1B, MAPK12, DAXX, NEFL, MAP3K5, GPX1, CHP1, TNFRSF1A, GRIN2B, MAPK11, MAP2K6, MAPK13, MAP2K3, RAB5A, PPP3R2, PRPH, GRIN1, MAPK14, GRIN2D, NEFH, TOMM40L, SLC1A2, NEFM, PPP3CC, RAC1, PPP3R1, GRIA1, GRIN2A, CHP2, PPP3CB, TNF, PRPH2, PPP3CA

Column: fimmu-16-1700604.nxml-Table_4-ID
Genes (11): ATP7B, MAP2K6, NDUFS4, LIPT1, GRIA1, SOD1, TNNT1, HK2, CRAT, UCP2, NEU1
